Paper: PMC11349379
Source: Rummagene, which extracts columns of genes from supplementary tables. Genes are given as human symbols even where the study used another organism, and not in the table's order.

Column: mmc2.pdf-9-IFT81
Genes (5): IFT46 IFT52 IFT70B IFT74 IFT88
